Paper: PMC11625982 (part 2 of 2)
Source: Rummagene, which extracts columns of genes from supplementary tables. Genes are given as human symbols even where the study used another organism, and not in the table's order.

Column: AJH-100-10-s001.pdf-56-PCCA
Genes (79): ABCA5 ABCB5 ADCY7 AGPAT4 AP3M1 ARID1B BEST1 C1QTNF8 C22orf31 CASR CCDC186 CERS4 COL20A1 CX3CL1 CX3CR1 DDX18 DOCK4 DRC12 EBF1 EFR3A EIF3B FBXO11 GC GHR GLRA1 GNA13 GRB14 GREB1L HR HSPG2 IFIH1 IL12RB1 JPT1 KLHDC8B KLLN KMT2D LAPTM4A LARP7 LCOR LMNTD1 LRP12 MAD1L1 MAGEC3 MAGEL2 MAP2 MTHFD1L MVP MYH13 MYO16 PCNX2 PGM1 PIK3AP1 PLA2G7 PLS3 PRKDC PYGB RIGI SCNN1D SLC24A1 SLC6A6 SORL1 SPEG STRN3 SVEP1 SYNRG TACC1 TERB1 TNFRSF10D TRIM37 TRIP12 UNC5C UPF1 UTP20 XPOT ZNF202 ZNF274 ZNF470 ZNF544 ZNF718

Column: AJH-100-10-s001.pdf-57-HRCT1
Genes (74): ADCY7 ADH1B ADRA2C ASPM ATRX BEST3 BRWD1 BTBD9 CACNA1A CCDC150 CCND3 CENPF CHD3 CHD8 CNIH3 DCLRE1A DNAH7 FBXL18 FBXO11 GASK1B GNAS H2BC12 HMX2 IGF2BP3 KIR2DL4 KRTAP13-1 LAMA3 LARP1 LBH LHX6 LRRN3 MECOM MGAT1 MMP2 MROH2A MTMR7 MUC3A MYH14 NCAM2 NOD1 NRXN1 NTN5 NTRK2 OR51F1 PCLO PLIN4 PLS3 POU2F2 PRKCB PRKCD RAD51C RB1 RFX1 S1PR2 SCML2 SF1 SIX6 SMARCA4 SNRNP200 SNTG1 SPMIP8 SPTB TFB2M TNFAIP6 TP53 UNC13C USH2A WDFY3 WDR36 ZIC3 ZNF112 ZNF746 ZNF804B ZSWIM6

Column: AJH-100-10-s001.pdf-58-PLEC
Genes (80): ACP7 ADAMTS3 ANKRD52 AQP11 ARID1B B3GALT6 BRCA2 CCDC150 CCDC9 CD180 CEP152 CEP192 CHKB COL23A1 CYLD DHRS7 DLAT DLGAP2 DNAH3 DNAH6 DOCK3 DSN1 DST ERBB4 ERCC2 EYS FBXO15 FICD FRMPD4 GUCD1 HOXA13 IFI27 IL1RAPL2 ITFG1 ITPR2 KCNH2 LAD1 LZTS3 MPL MYH6 NOS1 NXF1 OPA1 OVCH2 PADI1 PALMD PAPPA2 PCMT1 PKP2 PLEKHG1 POLG2 PREB RAB11FIP3 RAPGEF6 RARA RBM15 RGSL1 RPGRIP1L SBF2 SDK1 SLC4A3 SLTM SMUG1 TANC1 TET3 THEMIS TMEM132A TMEM67 TRPA1 TRPM8 TSHZ2 TTN TUBA4A TULP4 UMAD1 VPS13B WDR81 WLS ZFHX4 ZNF480

Column: AJH-100-10-s001.pdf-59-KMT2D
Genes (79): ADAMTS12 ALS2 APLP1 ARHGAP33 ASXL1 AUTS2 BRMS1L C1QC CABIN1 CACNA1B CACYBP CDH12 CDK5RAP3 CFTR CGN CNTRL CSRNP1 DCDC1 DGKK DNAH9 EPHA4 EPOR EXOC3L2 GOLGA2 HARS2 HEXA HNRNPU IQUB JUNB KIF26B KLHL40 L1TD1 LARP4B MAN1A1 MED12 MEOX2 MYD88 MYF6 NCBP1 NRIP1 OPLAH OR56A3 PDZD7 PITRM1 PRICKLE2 PROKR2 PTPRN PXDN RECQL4 RNF128 ROS1 RP1 RREB1 SH2D7 SHROOM4 SLC38A8 SLITRK4 SMARCB1 SPTBN1 STAB1 SYN2 TAS2R42 TEX11 TF TINF2 TLL1 TOR4A TPPP TRAM1L1 TTC21A TTC21B TTN USH2A USP40 USP43 WNK1 ZCCHC14 ZFHX3 ZNF774

Column: AJH-100-10-s001.pdf-60-POU2F2
Genes (73): ACVR1B AEBP2 ALDH9A1 ANKRD17 ARPP21 ATMIN BEND2 BRWD3 CEPT1 CSNK2B CTSZ DCAF4L2 DCLK1 DMD ETV6 EZH2 FAM110B FAM209A FAT4 FIG4 FMR1 FOXB2 GIMAP8 GPR143 GPR150 GRB14 GRM1 IGLL5 INO80 KCTD18 KIF2C KRABD5 MAGEB5 MAGEC1 MPDZ MTCL2 MUC3A MYBPC1 MYD88 MYH8 NHSL2 NOL9 NUP62CL OR5M11 OSBPL10 PCDH1 PDE3A PHACTR1 PRR14L PRTN3 PTPRCAP SACK1E SALL3 SCLT1 SEMA3A SEMA4B SETD1B SLCO5A1 SLITRK3 SLTM STAC2 STAG1 STXBP6 TBL1XR1 TET2 TFPI TMOD1 TMTC1 TRPC5 VWF YPEL4 ZNF618 ZNF726

Column: AJH-100-10-s001.pdf-61-PXDN
Genes (78): ABCA3 ACTL7B ADCK2 CABS1 CAPN12 CDK4 CHDH CLXN CRTAC1 CSMD3 CYP2C9 DDX3X DNAH5 EBF1 ECRG4 EFCAB8 EIF3M EXOSC6 EYS FAT2 FAT4 FOXA2 FRY FSIP2 GABRG3 GCC2 GIMAP1 GPRIN3 GRIN3B HSP90AA1 HSP90AB1 ID3 ITGAD ITPR3 KITLG KLC2 KRTAP25-1 LRP1 LY96 MC1R MGA MIB2 MOCS1 MPDZ MYBBP1A ONECUT3 OR6C3 PCLO PDX1 PEA15 PI4K2B PLCD3 PLEKHN1 PLEKHS1 PMPCA POLR2A POLR2B PPOX PRSS56 RAI14 RPP25 RPS16 RTTN SH3BP4 SLC4A10 SLC6A15 SMARCA1 SNX6 STAT1 TCOF1 TET2 TLX1 TMEM129 TMF1 UBE2QL1 USP2 ZNF334 ZNF462

Column: AJH-100-10-s001.pdf-62-KAZN
Genes (76): ABCA4 AHDC1 AK9 ARAP1 ARHGEF6 ASPM B2M BIRC6 BNC1 CD274 CD36 CDH22 CDS2 CEP55 CFAP47 CHRNB3 CIITA CLCA1 CRACD CROCC2 DNAH12 DNMT3B DST EIF4G3 FAM120A FARSA FRAS1 FSIP2 GABRG3 GATAD2B GNAI2 GPC5 HDAC10 HGF IQGAP3 KCTD1 KMT2C LMAN2 LPIN1 LRRTM1 LRTM3 MAGEH1 MLC1 MPRIP MSH5 MUC5B MUSK MYB NIPBL NPC2 OBSL1 OCA2 OLIG2 OR4F6 PHLPP2 PRKCD PRRC2A PRRT4 PTPN6 R3HDM1 RPS6KA4 RPS6KL1 RRP9 SFTPC SIN3A TCF20 TLL2 TMEM131 TNFAIP3 TPX2 TRAM1L1 TRIP6 USP24 WDR72 WFS1 ZFYVE26

Column: AJH-100-10-s001.pdf-63-CCT5
Genes (76): ADCY3 ADRB3 ALPK2 APC ARMCX2 ARPC1B ATM BIRC6 CACNB2 CCDC80 CCND3 CD79B CETN1 CIITA CLUH COQ8A CREBBP DNAH12 DOCK6 DPP6 DSEL DTX1 FAM219B FGF17 FLVCR2 FZD7 GNA13 GPR37L1 GSE1 GUCY2D HSPBP1 KHSRP KIFC2 KRT78 LPAR5 MAGEC1 MAGI1 MYD88 MYT1 NCOR1 NINL NOL3 OSBPL11 PACSIN1 PAOX PIM1 PKD1L2 PLEKHG3 PRDM10 PRDM13 PRMT7 PRR22 PTEN PTPRS RASA2 RIN3 RNF34 SBF1 SENP7 SHMT1 SLC17A7 TBL1XR1 TBX2 TMEM131 TMEM132E TMEM35B TRIOBP TTN USH2A USP9Y VARS2 ZBTB44 ZC3H12D ZNF430 ZNF469 ZNF91

Column: AJH-100-10-s001.pdf-64-CCDC96
Genes (79): ABCC8 ADGRL3 AIRIM ANK2 ANKRD62 AOX1 BMPR1B CARNMT1 CCNP CELF4 CHAT CHID1 CHRM5 CLCA4 CLRN2 CNNM2 CRACDL CTU2 DNAH1 DOCK11 EVX1 EXTL3 EZH1 FBXL5 FHL1 FSTL4 GPR37L1 GRIP1 HEATR9 HIVEP2 HSF5 KCNK5 KLF4 LCTL LEMD3 LHX5 LRRC26 LRTM3 MAFG MARF1 MARK2 MEN1 MKLN1 MUCL3 MYO18A NEIL1 OLIG2 OTOG PARP12 PARP6 PAX3 PITPNM3 POLR2A PPP1R12C RNF187 SENP7 SETD9 SHMT1 SLC9A7 SNCAIP SOX14 SRRM5 STX11 SVEP1 TEKTL1 TRIM27 TRIOBP TSC22D3 URI1 WDR36 ZBTB46 ZBTB47 ZNF146 ZNF275 ZNF385C ZNF644 ZNF675 ZSWIM8 ZYG11A

Column: AJH-100-10-s001.pdf-65-FAM81B
Genes (78): ABCC9 ACOX3 ANGPT2 ANKDD1A APBA1 ARHGAP42 ARID3A BCKDK BCL2L1 BLTP3A CCSAP CFAP47 CHRNB2 COL4A3 CYB5R2 DDR2 DGUOK DNAH5 DPF3 DSC3 EFNB1 ELP1 EXOSC1 FN1 FRMPD4 FRRS1 GGA1 GGCX GNPTAB GRIA3 GRIN2D H4C3 IGF2R IQGAP1 JPH3 KBTBD11 KCNE3 KIAA0513 KLF15 LAMA2 LAMC1 LTB LTN1 LYSMD4 MAMSTR MCM3 MCM4 MUC16 MYDGF NAA11 NEK9 NETO1 NIPBL NOC3L OR5D14 OSBP2 PIP5K1A RALGAPA1 RBM26 RPGRIP1 SCN7A SEL1L3 SFT2D1 SHANK2 SMAD6 SPMIP5 SPTAN1 TBCB TFAP2E THADA TIMM10 TTLL8 TTN UTY VMAC WNK2 WRN ZFHX4

Column: AJH-100-10-s001.pdf-66-C16orf78
Genes (79): ACSL5 ADGRB2 ADGRV1 ALX1 ANKRD17 APC APOBEC3C ARMC2 ASB10 B2M CEP131 CFAP70 CGNL1 CNTN1 COX10 CSF2RB CTNND1 DLX5 DYSF ENAH FGD1 GAA GBP7 GLI3 GOLGA3 HBD INTS13 KIF21B KIFC2 LAMB3 MAPT MOB3B MTSS2 MYD88 MYH8 NAA25 NAP1L2 NCOR1 NUCKS1 ODAD1 OLIG3 OR10S1 PADI2 PAK2 PCSK5 PPP3R1 PRKDC R3HDM2 RBMXL3 RGN SCN5A SCUBE1 SERPINB12 SHANK1 SIAE SLC10A2 SLC35F3 SLC36A3 SLC9A5 SMAD2 SYNE1 TAS2R60 TEX2 TRIP12 UCP3 UQCC1 USH2A USP21 VPS13B VWA3A VWA5A VWDE WNT2 WRN ZBTB2 ZBTB6 ZFHX4 ZNF624 ZNF823

Column: AJH-100-10-s001.pdf-67-SLC4A8
Genes (77): ACTC1 ANKK1 ARAP3 ARRDC2 ASPSCR1 ATP5PB ATRX BPIFB2 CATSPERG CCDC177 CD300A CETP CUX2 DNAH9 DYNC1H1 DYSF EGFR ELAPOR2 FAM186A FAT1 FOXI2 FRYL GAA GRK1 HAPLN2 HAPLN3 HAS3 HDDC2 HNRNPK ID1 IGFN1 IRF4 KIF21B LRIT3 LRTM3 LTBP3 MAP9 MCM9 MMS19 MORC1 MOV10L1 MUCL3 NISCH NSD1 NUP133 OBSCN OR6T1 OR6X1 PCSK5 PDIA4 PEAR1 PHKG2 PRMT7 PRRT3 QRICH1 RELN RFX1 RNF40 RTBDN RYR3 SERPINB12 SETD1B SHANK2 SLBP SMARCA4 SPTBN5 STAC2 TENM2 TFB1M TLE2 TPRX1 TTC6 TTC7B UGT3A1 WDFY4 ZDHHC24 ZNF429

Column: AJH-100-10-s001.pdf-68-ZNF534
Genes (78): AAK1 ADAMTS15 ADAMTSL5 AKR1D1 ANKFY1 ATF7IP C3 CASS4 CATSPERT CCDC15 CCDC18 CFAP54 CRNN CTCF DCLRE1B DDX4 DENND1C DYNC1H1 ENTREP2 EXOC6B EXOC8 EXTL1 FABP12 FAR1 FIGNL2 FRMPD4 GLA GPC4 H4C16 HBD ILF3 ITGB5 KDM2B KIF16B LAMC2 LRTM3 MAP7 MCM8 MDC1 MGAM2 MGAT4A MICALL1 MKLN1 MRC2 MUC16 MYO9B NEIL3 NOP14 NOTCH4 OR4D11 PCARE PCDHA10 PDE6A PGBD1 PLA2G4D PLEKHA1 PLEKHA2 POLR3A PPIE PRPSAP2 RAB3GAP2 RBFA REV3L SEPTIN9 SH3BP1 SLC6A15 SOX6 SUPT20H TLX3 TMEM213 TMX2 TRIM29 UQCRC2 VPS33A ZFP92 ZNF146 ZNF780A ZZEF1

Column: AJH-100-10-s001.pdf-69-CNTN4
Genes (80): AGPS ARAP3 ARHGEF26 ARID1A ARL13B BCL2 BICRA BTK C1orf87 C8orf34 C9 CACNA1H CAND2 CLEC4E COL5A2 CSAD CYP2C19 DBH DES DGKB DNAH11 DNM3 DPP8 FAT4 FOXC1 FOXRED1 GCNT4 GIPR GNA13 GNAQ GREB1L GUCY2C IL16 INSR KLF4 KRT20 LDHC LENG1 LRPPRC LRRIQ1 LRRTM4 LTBP2 LTBR LY6E MAMSTR MAP3K19 MAP3K21 MECP2 MED9 MKRN3 MORC1 MRTFA MUC5AC NECAP1 NOCT OBSL1 OR1L8 OR4S2 OR5M8 OR6C75 PPID PUM1 RFT1 RTL9 SBF1 SH3BP2 SLC66A3 SMG6 SOCS1 SPDL1 SPTAN1 TBL1XR1 TERT TPST1 TTC16 UBR4 WSCD1 ZNF106 ZNF835 ZSWIM8

Column: AJH-100-10-s001.pdf-70-ADGRV1
Genes (75): ADAMTS2 ADAP2 ARID5B BOD1L1 BPTF BRD8 BTRC CALCRL CDK5RAP1 CNKSR2 CNMD CNTNAP5 COL20A1 CPS1 CTSC CXCL12 DMC1 DNAI4 DOK7 DPP3 DSC3 EBF1 ELN EMX2 EPHA10 EPHB4 EZH2 FAM50A GNB1 H2BC21 HLA-C IKZF3 IRF2BP2 ITGA2B KBTBD2 KCNA5 KCNH7 KLF2 KLHL14 KMT2D MAT2A METTL16 MORN1 MSR1 NFKBIZ NPTX2 NRXN1 OR3A1 PCSK6 PDZD8 PRDM1 PRPS1L1 RACGAP1 ROBO3 SCN9A SORBS1 SOS1 SPATA31E1 SPHKAP SRPK3 STARD9 TBL1XR1 TFE3 TMEM121 TOX TPO TRPC4 TRRAP TSPEAR TTC39B UBQLN4 YEATS2 ZNF257 ZNF696 ZNF804B

Column: AJH-100-10-s001.pdf-71-ZNF709
Genes (78): ADD2 ANGPT1 ARL13B ATP2B2 BEND2 BPTF BRINP3 CATSPER1 CBX6 CCDC15 CD19 CENPQ CHCHD3 CREB3L1 CRYBG3 CUEDC1 ELL EPHA5 FHOD1 FLII FOXC1 FSTL5 GNAQ GPR27 GPS2 GRB7 GRIP2 H4C12 HLA-B HLA-C ICMT IFT122 IP6K2 IQSEC1 IRF3 KCNA1 KLHL14 KMT2D LOXHD1 LYN MCL1 MED13L MEDAG MIPEP MYD88 MYO16 MYOM1 NACC2 NKX3-2 NOTCH2 OPLAH OR10AC1 OTOG PDE6A PITPNM2 PLEKHA4 PLXDC1 POLR2A PRB3 RASIP1 SIK3 SLFN5 SPRY4 STRN3 TCTN1 TDRD9 TEFM THSD7B TNS1 TPP2 TRIM67 UGGT1 UNC5D ZFP36L1 ZIC1 ZNF367 ZNF429 ZNF43

Column: AJH-100-10-s001.pdf-72-MED12
Genes (81): ABCG2 ACO2 ADAM19 ALOXE3 ANKLE2 AVPI1 BCL6 BCR CACNA1C CACNA2D1 CCDC157 CD83 CDH16 CDK5R1 CFAP47 CHST15 CPA3 CPAMD8 CSMD3 DISP1 DSC1 EXPH5 FAAP24 FAM171B FAM186A FGGY FRMD5 GPC4 H1-4 IGLL5 KANSL1 KIF1A KIRREL1 KMT2D MCC MDGA2 MEGF11 MRC1 MTUS1 MYBPC2 NAV2 OPN5 OVCH1 PAK4 PANK1 PCARE PCDH10 PCDHAC1 PCDHB3 PDZRN3 PHKA2 PLCB1 PLIN4 POLR3H PPFIA1 PPL PTPN13 RBM44 RELN ROBO2 ROCK2 SCIMP SLC22A16 SLC23A2 SLC26A11 SLC38A11 SLC4A1AP SLCO1B3 SPAST SSC5D ST6GALNAC1 TBX21 TET2 TMC2 TMEM151A TMSB4X TNFAIP2 TNFRSF13B TP53 USH2A WWTR1

Column: AJH-100-10-s001.pdf-73-OR8J3
Genes (80): ACTN2 ADGRF5 ADGRV1 AP1G1 AR ATP7B C10orf67 C6orf62 CABP5 CAD CCDC17 CCDC38 CDK20 CHRNB2 CNTN6 CSMD3 CTBP1 DGCR2 DNMT1 DOCK1 DUSP15 DYNC2H1 ELK1 EN1 ESAM FANCF FLT1 FOXR2 GMPR HLA-B KMT2D LRP1B MACF1 MUC16 MYD88 NCOR2 NHSL1 NMBR NRCAM NT5DC3 OR11H4 OR5H1 OSBPL7 PARP12 PCLO PDP1 PELP1 PPP2R1B PRAG1 PTCD3 RBBP8 RGS21 RNF223 ROBO2 RPRD2 RSBN1L RYR2 SCN9A SDK2 SEMA4D SI SLIT2 SMARCA2 SMG7 SPINK1 STUM SYNE1 SYT4 TBL1X TET2 TGIF1 TNFSF13B TRNAU1AP TSHZ2 TYSND1 WDR26 WWC3 YLPM1 ZC3H12D ZNF618

Column: AJH-100-10-s001.pdf-74-ALG1
Genes (76): ABCB1 ACAD10 ACOT11 ANGEL1 AUP1 AUTS2 BBX BICRAL BRD9 CABS1 CACTIN CDH18 CEP162 CHPF CNGA3 COL4A3 CRACD CRACDL DACH1 DCT EME2 ENO4 FAF2 FBXO7 FECH FIP1L1 FMO2 HFM1 IL3RA IL4I1 INKA2 INPP5D IZUMO3 LPAR6 MAML2 MAPRE3 MCF2 MROH1 NFKBIB NPC1L1 NRDE2 OCSTAMP OTOF PCDHA12 PDGFRA PIWIL1 PLEKHD1 PLEKHG7 PRB3 PRKCD PTH2R RANBP17 RASAL3 RASGRP2 RBM6 RIN2 RNF128 SAPCD1 SI SKI SLBP SLC22A5 SLC30A1 SLC7A9 SOX18 SPATA6 SPMAP1 TENM3 TM4SF18 TRIM56 TRIP4 TUBGCP4 UAP1 UTS2B ZNF214 ZNF491

Column: AJH-100-10-s001.pdf-75-TENM1
Genes (77): ABCA12 AKR1C3 AMACR ARID2 BCR BRWD1 C6orf15 CALHM2 CAMTA1 CDH4 CHAC1 CNNM3 CSMD2 DAAM1 DET1 DMD DNAJC10 DOP1A DZIP1 EBPL EIF2D ENTPD2 EPAS1 ERI1 EXD2 FAM135B FAT3 FOLR2 FOXM1 FSTL5 GNA13 GPR34 GRK2 HBP1 HPS5 IL10RA IPO8 IRF8 KEAP1 KRT85 LOXHD1 MAGEB16 MAP7D1 MIDEAS MIEF1 MUCL3 MYT1L NCOR1 NDUFA10 NPLOC4 OR11H6 PAX1 PLEKHA7 PLK2 POLR3A RGSL1 RIPK4 ROBO1 RTL9 SAP130 SCRN2 SERPINB5 SFMBT2 SPOUT1 SPTBN1 SRRM2 TBL1XR1 TOM1 TREH TRIP12 TRPC4AP USF3 ZC3H12A ZNF318 ZNF518B ZNF541 ZSCAN29

Column: AJH-100-10-s001.pdf-76-ADAM17
Genes (79): ABCA1 ACOX2 AFDN ANKRD52 ANO5 ARFGEF2 ARHGAP35 BEND2 C7 CACNA1B CADM4 CAPN3 CAPN8 CC2D2A CD248 CEP250 CEP68 CGN CHD3 CHRM2 CHUK CLEC19A CPSF4 DCAF4L2 DENND11 DEPDC4 DIAPH2 DLG1 DMBT1 DNAH8 DNM1L EDIL3 EGFLAM FADS6 GALNT17 GCNA HES4 IGDCC4 IPMK IPO8 IRS4 ITGB6 JPH2 KCNC2 KDM4C KIF1B LATS2 LCOR MAGEL2 MID2 MUC4 NDST4 NLRC5 OOEP PAPOLB PARD3 PDE8B PSMC4 PWP1 RAB11FIP4 RBMS1 RGS12 RTKN RUSC2 SAP130 SEPTIN4 SLC15A3 SRRM5 TEX15 THAP11 TMLHE TNFRSF11A TNFRSF25 TRIM25 WDR49 ZFPM2 ZNF175 ZNF263 ZNF516

Column: AJH-100-10-s001.pdf-77-GLI2
Genes (78): AACS ABCA12 ACADM ADGRV1 AQR ARID1A ATAD2B B4GALNT3 BMPR2 BSN CAD CD58 CDADC1 CFAP52 COL6A2 COPZ2 CSMD3 CXCR4 CYLC1 CYP3A5 DNAH9 EBF1 ELN ETV6 FAS FLG2 FUT5 GOLGA5 H2BC12 HMCN2 ID3 IRF4 KLHL6 LAMA2 LPAR6 LTA4H MARCHF11 MKI67 MN1 MOGS MPHOSPH9 NEXMIF NHS NKX6-3 OR4K17 OSBPL10 P2RX2 PDAP1 PDE4B PDX1 PLCG1 PRKD1 PRRT2 RAB40B RPS6KA6 RPS7 SAMD14 SFTPD STK17B STRN3 SYNPO SYT11 TACR3 THSD7B TIPARP TMC6 TOP6BL TPO TPP1 TRMT10B TSC2 VAX1 VSTM1 ZNF254 ZNF549 ZNF697 ZNF8 ZNF91

Column: AJH-100-10-s001.pdf-78-CARD11
Genes (76): ADAP1 ADCY4 ADGRV1 AKT2 AMOTL1 B2M BBS10 BOD1L1 C11orf16 CACNA1I CARD11 CASP3 CD79A CRPPA CTNND1 DSP ERCC6 FAM184B FKBP4 FN3K FSIP2 GGA1 GNAS GOLGB1 HEMK2 HUWE1 KCND2 KIAA0232 KLF2 KMT2D LAMA1 LRRC7 MYBPC3 MYH7B NCAPD3 NFYA NOVA1 PCDH9 PCDHA2 PHF12 PLEKHD1 PLIN1 RAD54L2 RAG1 RIC3 ROS1 RP9 SCN2A SEMA3A SGIP1 SLC16A11 SPG7 STAR TBL1XR1 TCHH TENM4 THAP3 TLR9 TMEM129 TNS1 TULP1 USF3 ZNF138 ZNF160 ZNF254 ZNF345 ZNF354C ZNF486 ZNF525 ZNF700 ZNF701 ZNF708 ZNF804A ZNF845 ZNF85 ZSCAN5A

Column: AJH-100-10-s001.pdf-79-GAK
Genes (78): ABCC3 ADAMTS12 ADGRV1 AGO4 AK4 ANK3 AP1M2 ASPM C8orf34 CCDC158 COL6A3 COX10 CRYBG2 DES DHX57 DPP10 DRC10 DYNLT5 ECT2L EML5 EPN3 ERAP2 ERCC4 FBN2 FGF4 FOXRED1 FRMPD4 FSTL5 GALE GAS6 GLMP H2AZ1 HNF1A IGSF10 KCNG1 KCNH2 KIF21A LHFPL6 LRCH1 MAGEL2 MAPT MEFV MEGF10 MYH3 MYO15A NIN PAX3 PCDHGC3 PCNT PDZD4 PRR32 PUF60 QPRT RASIP1 RETREG1 RLF RNF150 RNF19B RPGRIP1 RSPH6A SACK1D SH3RF2 SLC1A5 SLC9D1 SNX14 SYNE2 TENT5D THADA TMPRSS12 TNC TRIM33 TRO TSHZ1 TSLIG3C TTC6 UBR1 UNKL XPC

Column: AJH-100-10-s001.pdf-80-PTEN
Genes (79): ACVR1 ADGRV1 AMOTL1 ANKLE1 AP5M1 APOD BHMT2 BMPR2 BOD1L1 BTN3A2 CAPNS2 CD79B CDH1 CEP290 CFAP73 CHAT CNGB1 CSRNP1 DNAH8 DUSP2 EMC10 FBN2 GCN1 GPRC6A GTSF1 HEG1 ITGBL1 KCNIP3 KIAA1671 KIF17 LAMB1 LIMCH1 LRP1B MAP4K1 MGA MIGA2 MPC2 MRGPRE MROH1 NCAPD3 NDUFA10 NFAT5 NLRP8 OCA2 OPLAH OTUD7B PCDHGA8 PIDD1 PIM1 PLXNB1 PPM1D PTF1A RBM46 RFC2 RIMS1 RUBCNL SCN3A SEMA6D SFRP2 SLC18B1 SLC32A1 SNTA1 SOS2 ST3GAL4 STEAP4 STK32C STXBP5 TAMALIN TET2 TMEM121B USH2A WDR97 WNT8B YLPM1 ZNF148 ZNF16 ZNF43 ZNF687 ZNF804A

Column: AJH-100-10-s001.pdf-81-ZMYND10
Genes (80): A2ML1 ALG9 ATAD5 CCND3 CENPI CEP290 CLEC16A COL15A1 CREBBP CRYGB DCHS2 DDX60 DNHD1 DOP1B DSP DYNC1LI1 EMC7 EP300 EPHA5 ETAA1 FAS FRAS1 GNAI2 HHLA1 HLA-B HSPA4 IFIT3 IL40 INSL6 INTS3 ITGA1 KBTBD13 KCNG4 KCNQ3 KMT2D LGR5 LRP2BP MAGT1 MINDY2 MUC16 MUC3A MYOM3 NHSL1 NTM NTMT2 ODAM OR2M4 OTX1 P2RY8 PCDH19 PIAS4 PLPP6 POLRMT POPDC3 PRPS2 RFPL4B ROBO1 RPP25 RYR3 SFI1 SLC22A25 SLC75A1 SNCAIP SNTG1 SORL1 STK39 TBC1D8B TDRD15 TFAP2B TLN2 TRARG1 UBE2Q1 VEGFA YTHDC1 ZC3H12A ZFHX3 ZFYVE28 ZNF391 ZNF521 ZNF583

Column: AJH-100-10-s001.pdf-82-FAM83B
Genes (79): ABCA4 ADAMTS15 ADAMTS17 ADRB3 AGRN ALMS1 AQP4 ARFGEF3 ARHGAP30 ATN1 AXIN2 C5orf58 CACNA1D CBX6 CCT4 CDKL3 CDON CEP126 CXCL14 DNAH12 E2F8 ENPP1 ERI1 EVI5L FUT4 GGCX HSPA12A IGFBP7 IKBKB INF2 INO80 INSC KLHL20 KY LAMA5 MADD MAN2A1 MAPK8IP3 MECOM MUC16 MYO1C NAP1L5 NBN NCAM2 OR5D18 PABPN1L PAPPA PDE3A PDE6B PDZRN4 PGAP4 PGR PHF21B PHKG2 PLK2 POU2F2 RAB29 RBBP4 SHB SIPA1L3 SLITRK5 SORL1 SOWAHB SPTA1 SRCAP SYCP2 TGFBR2 TP63 TRAPPC2L TTC28 TTN UGGT2 UNC13C VSX1 ZFPM2 ZIC2 ZNF512B ZNF8 ZNF804A

Column: AJH-100-10-s001.pdf-83-NUDT16L1
Genes (74): ACBD4 ATF6 BDP1 C2orf72 CACNA1D CALCOCO1 CBX8 CCND3 CCPG1 CDS1 CEP95 CRTC2 CTNNA3 CUL1 CYLC2 DOCK4 DPP9 EIF4A2 FAT4 FOXD2 GEMIN5 GIGYF2 GNL2 GREB1L HENMT1 HHIP HLA-B HLA-DPA1 HSP90AA1 IGLL5 IKZF3 IL13 KCNAB1 KCTD1 LCK LRRC23 MED23 MKNK2 MROH9 NAGPA NAT10 NF1 OGFR P2RY8 PEG3 PHC1 PIF1 PLXND1 POMT1 POT1 PTPN6 RASGEF1C RET S1PR2 SEL1L3 SERTAD2 SLC6A6 SND1 SOS1 STARD9 STAT3 TNRC6C TRAPPC9 TSPAN10 TTBK2 UBR5 UNC13D URB1 WDFY3 ZFAND6 ZFP64 ZNF208 ZNF414 ZNF721

Column: AJH-100-10-s001.pdf-84-GRAMD1A
Genes (76): A2ML1 ADGRG6 AHNAK ASH1L ASXL1 ATP8A1 BCL2L11 BEST1 CBLB CCDC15 CCDC8 CD63 CDC5L CHRNA1 CLDN16 COL6A5 COQ10B DPPA2 DSCAML1 DSEL FSIP2 GLCCI1 GPR173 GPR78 GRID2 HDGFL1 HLA-DQB1 HLA-DRA HOXC12 HSD11B2 IQCB1 KNL1 LRRTM1 MARCHF6 MAST2 MAST3 MRPS26 MTOR MYD88 NIBAN2 NKX3-1 OFD1 OR10AG1 OR14A16 P2RY8 PANK4 PATJ PCDH18 POLR1G POLR3C PRKCA PRUNE2 PTPN6 PTPRK PTPRZ1 RBM34 RCBTB2 S1PR2 SEMA6C SESN2 SMG9 TCTN1 TEX13C TKFC TRIP4 TRPM3 USP20 WWC2 ZBTB37 ZCCHC18 ZNF445 ZNF536 ZNF677 ZNF708 ZNF804B ZNF91

Column: AJH-100-10-s001.pdf-85-UNC80
Genes (81): ADGRL2 AMDHD2 BSN CCDC150 CDH3 CDH6 CFTR CNBD1 COL14A1 COL19A1 COL4A2 CPXCR1 CYP4F12 CYRIB DAOA DCDC1 DGKI DHX37 DMP1 DNAH8 DNAJB11 E2F7 ELOA2 EPB41 ERMP1 ESYT1 F9 FANCA FBXO32 FMNL3 GFM2 GLI2 GPR174 GRM5 HEATR5A HMBS HPCA HPD IRS2 LPAR6 MAGEH1 MAOB MAST4 MPRIP NCOA7 NEK10 NOS3 NPAP1 OR2L8 OR5L1 OR5T1 P2RY8 PCID2 PCNT PDZRN3 PIGL PPP1R21 PSRC1 PTK7 RCBTB2 RELL2 RPS11 SAMD5 SERPINA3 SH3BP5L SLC25A2 SLC26A9 SOX11 STEAP2 THEMIS THSD7A TLR3 TNIK TSHR TTN TULP2 WRN ZC3H4 ZGRF1 ZNF460 ZNF804B

Column: AJH-100-10-s001.pdf-86-ZBED1
Genes (73): ABCC5 AKNAD1 BHLHE41 CARMIL2 CCDC180 CCND3 CDC50A CDH23 CHD7 CMC2 COL11A1 CSMD3 DACH1 DBH DCHS2 DOCK4 DOCK6 DUSP2 ETS1 FASN FRMD8 GFRA1 H1-2 H2BC11 HAUS6 HNRNPU IGFN1 IGLL5 JCAD KIAA1958 KIF2C KRAS MBD1 MEPCE MRPL4 NDNF NFRKB NHSL1 NLRP3 NR4A3 NRG1 NUP210L OMA1 PAX5 PCLO PIK3CB PRPF40B PSAT1 PSMA3 PTBP1 PTCHD4 RHOA RMDN2 ROBO1 RPS8 RYR1 SGK1 SLC39A7 SNED1 SPEF2 SPRR2G STAB2 STRN3 SYK SYVN1 TGFB3 THBS4 TK2 TMSB4X UGCG WDFY3 WDHD1 YIPF6

Column: AJH-100-10-s001.pdf-87-DUSP6
Genes (79): AASS ABI3 ACTN2 ADAMTS20 ANKAR ANKRD28 ANKRD35 ANKRD50 APBA1 ATL1 CACNG1 CAPN14 CCDC54 CETN1 CFAP20DC COMMD2 CYTH1 DHRS12 DNAH5 DPYSL4 ETV1 EYA1 FBLN2 FGA FGR G6PC2 GLI1 GMIP GNL3 GPR158 GPR179 H3C2 HABP2 HDAC7 HEATR3 HID1 HIVEP1 ID2 IFIT2 INHBA ISLR2 ITGA1 ITPRID2 KCNA4 MLIP MYOM2 NRIP3 NT5E OR1E1 OR52B2 OR56B1 OXGR1 PCDH7 PDZRN4 PGR PWP1 RAC2 RPS27 RRAGC SCN7A SCTR SECISBP2 SERPINI2 SF1 SLC12A7 SLCO6A1 SMURF1 SPTA1 STAT4 TEN1 TMEM39B TNFSF13B TRIP10 TTPA UQCC2 XYLT2 ZNF184 ZNF345 ZNF616

Column: AJH-100-10-s001.pdf-88-ENPP2
Genes (80): ABCA5 ACSL1 ALAS2 ANAPC4 ARAP2 ASPM ATG2B BABAM2 BOD1L1 CCDC66 CCDC9B CCND3 CCSER2 CFAP47 CHD3 CIC CIITA COL1A1 CWC22 DNAH1 DOLK DUSP2 ELMO1 ENTPD4 ERBB2 FADD FBN2 FFAR2 FNIP2 GNL2 GRIK4 GRM3 HTR2A KAT2A KDM6A MAD1L1 MYH11 MYH6 MYO7A NKPD1 NOTCH2 NUP188 OBSCN PASK PCM1 PHF20L1 PHTF2 PI4K2B PKDREJ POMGNT1 PPP4R3B PPRC1 PRKG2 PRMT2 PRPF40A RAB8A RYR3 SBNO1 SCUBE2 SCUBE3 SEC24A SERPINA1 SETD1B SGSM1 SLC17A6 SLC27A6 SLC28A3 SLTM SNED1 SYNE2 TBC1D4 TMEM232 TNFAIP3 TXN2 UGT3A2 VIRMA VSX2 ZNF737 ZNF74 ZNF831

Column: AJH-100-10-s001.pdf-89-EPS8L2
Genes (79): ABCC11 ABR ADGRA2 AMBN ANKRD2 ASIC5 ATL1 C6orf118 CCDC198 CCDC78 CCND3 CFAP77 CLDN10 CLDN19 CLN3 CLN8 COL4A5 COPE CSDE1 CYP27A1 DCDC1 DDX3X DLK2 DOK6 EIF3A ETV3 FCSK FOXB1 GTF2A1 HCN1 HEXA HPS6 ID3 IGF2R IRX6 JAK2 KDR LY9 MED17 MYC MYO7A MYO9A NFATC3 NOTCH1 NRAP NUP85 PARP14 PCNT PDHX PEX11G PIEZO2 PML PPP1R1B PRR11 PTEN RC3H1 RNF220 ROS1 RPL5 RPTOR SBSN SCD SCUBE2 SCX SEMA6A SHQ1 SLC28A3 SLC51A SLCO2B1 SLTM SPATA22 SPINK6 SPTB STK36 TTN XDH ZBTB40 ZDHHC2 ZNF521

Column: AJH-100-10-s001.pdf-90-STARD9
Genes (68): AGL ARHGAP32 ARID1A ARID5B BTG2 BTK CCDC116 CD79B CELF3 CIITA CSMD1 DMD DOCK6 DSG2 DST DTX1 DUSP9 EGR1 ENPP2 ETV6 FAT4 GDPD4 GNA13 GRM7 H1-5 HLA-C HLA-DQB2 HMCN2 HOXD4 IGLL5 IKZF3 INO80D ITCH KMT2D LOXL3 LSR MAPKBP1 MBD3 MEIOSIN MUC3A MUC6 NEO1 NOVA2 NPC2 NRXN1 OPA1 OSBPL10 PCDH15 PFKFB1 PRKG1 PRRC2A PSMB10 PTCHD4 RYR3 SCN3B SLITRK3 SND1 SORCS2 SQSTM1 SYNE1 TBL1XR1 TET2 TMEM177 TMEM222 TP53 UPF3B VCAN ZNF254

Column: AJH-100-10-s001.pdf-91-ZNF841
Genes (80): ANGPTL2 ARHGAP45 B3GNT3 BRD4 CABYR CALHM6 CDH12 CFAP157 CFAP74 CFTR CHD4 CLCN3 CTDSPL2 CTSF CTTNBP2 DAOA DAP3 DCLK3 DDX60 DSC3 EFCAB13 EXOSC10 FAM187A FHIP1A FNDC3A GCC2 GPR158 HARS1 ICA1 ICE1 IRX2 KDM6B KLHL40 KY LAMC3 LMCD1 LRP3 LRRC7 MALRD1 MAP3K9 MRPS30 MYH13 MYO1E OTUD7A PAX1 PCDHA5 PCDHGB5 PCK2 PHC3 POU4F1 PRKCQ PROSER2 ROBO3 RPE65 RPS27 RSPH9 RTTN SANBR SCN1A SEMA6A SI SORCS3 SPINK5 ST6GAL2 TCTN2 THBD TNFRSF10C TRAM1L1 TRIM41 TRPV6 TSEN15 TTN UGT3A2 USP34 VPS13B VSIG10 VWF WWP1 ZFP62 ZNF16

Column: AJH-100-10-s001.pdf-92-PPP2R3C
Genes (57): APC ARID1A ARID1B ASH1L ATRX AXDND1 BCL6 BCR BPIFB4 BRAF C11orf91 CCDC17 CCND3 CD79B CDH3 DDX3X DLC1 DTNA DYNC2H1 ERN2 FMN2 FOXO1 GNAI2 GP5 H1-5 HLA-B HMCN1 ID3 IFT140 IGLL5 IRF4 ITGA3 LRRC8E MDN1 MSH4 MYC MYD88 NEB NLRP14 OBSCN PCNX2 PIM2 RNF130 RYR2 SGK1 SMARCA4 SPTBN5 STARD9 TCF3 TMEM51 TMSB4X TOP2A TOPORS TP53 USH2A ZFX ZNF843

Column: AJH-100-10-s001.pdf-93-MYC
Genes (48): ARID1A ARID1B ASH1L B2M BCL2 BCL7A BCOR BCR BRWD3 BTG1 CCND3 COL7A1 CSMD1 DAPK1 DDX3X EP300 EP400 FAT1 FAT4 FOXO1 GNA13 GNAI2 H2AC17 H2AX H2BC12 HSPG2 ID3 IGLL5 IRF8 KMT2D MPDZ MYC NBEA NRXN1 OBSCN PTPRK RB1 RYR2 SGK1 SOCS1 SYK TCF3 TMEM51 TP53 TRRAP UBR5 USH2A ZNF257

Column: AJH-100-10-s001.pdf-94-MYC
Genes (44): APOB ARID1A BCL2 BCL7A CARD11 CCND3 CREBBP CSMD2 CSMD3 DIS3 DST EP400 EPPK1 ETS1 FOXO1 H1-3 H2BC21 H3C10 ID3 IGLL5 ING1 KLHL6 LRRIQ1 MYC MYD88 NBEAL2 PCDH10 PCLO PKHD1 PTEN PTPRB RASAL2 RB1 SPTBN5 STAT6 SYK TBL1XR1 TCF4 TMEM51 TNFRSF14 TP53 TRPM6 ZFHX2 ZNF257

Column: AJH-100-10-s001.pdf-95-ARID1A
Genes (51): BCL10 BCL2 BCL7A BDP1 CCND3 CD79A CHD2 COL7A1 CREBBP CUBN DDX3X DMD DNM2 DOCK5 DST DYNC2H1 EP300 EZH2 FOXO1 GNAI2 GON4L H1-4 H2BC12 HMCN1 HSPG2 HUWE1 ID3 IGLL5 KMT2A KMT2D MAGEC1 MDN1 MTOR MYC NBEA NRXN1 PLCE1 RELN RHOA ROBO1 ROS1 SF3B1 SMARCA4 SOCS1 TAF1L TBL1XR1 TCF3 TENM2 TET2 TP53 USH2A

Column: AJH-100-10-s001.pdf-96-ARID1A
Genes (48): BCL2 BCL7A CDC50A CMYA5 CREBBP CSMD3 DDX3X EP300 EPPK1 EZH2 FAS FGFR2 FOXO1 GNA13 GRID2 H2AC25 H3C7 HSPG2 ID3 IGLL5 KMT2C KMT2D LRRIQ1 MAGI1 MTOR MTR MYC NALCN NEB NUP153 PAX5 PLCE1 PTEN PTPRD RB1 RHOA RYR1 RYR2 SMARCA4 SYT15 TAF1L TCF3 TNFRSF14 TP53 TSC22D1 UBR5 USH2A ZMYM3

Column: AJH-100-10-s001.pdf-97-GNA13
Genes (45): ADAMTS18 ARID1A ARID1B BCL6 CARD11 CCND3 CDT1 CMYA5 CREB3L2 CREBBP CSMD2 CSMD3 DDX3X DNM2 DYNC2H1 EP400 FEZF2 FOXO1 GNA13 GRID2 ID3 IGFN1 KMT2A KMT2D LRP2 MYC NALCN NFATC1 OBSCN PCBP2 PCLO PKHD1 PLCG1 PNPLA7 PRDM15 PRKG1 RHOA RYR1 SMARCA4 SMG7 SPHKAP TBL1XR1 TCF3 TMEM51 TP53

Column: AJH-100-10-s001.pdf-98-PTEN
Genes (41): AKAP6 ARID1A CCND3 CD58 CHD7 CMYA5 CREBBP CSMD1 DDX3X DUSP2 EP300 FOXO1 GNA13 GNAI2 H1-2 HMCN1 ID3 KLHL6 LRP1B MKI67 MYC MYD88 NCOR2 PRDM15 PTPRD RAPGEF1 ROBO2 RYR2 RYR3 SF3B1 SMARCA4 TCF3 TENM2 TMEM51 TP53 TRRAP TSPOAP1 USH2A YY1 ZNF257 ZNF91

Column: AJH-100-10-s001.pdf-99-BIRC6
Genes (48): ABCA12 ARID1A ATM BCL6 BCR CCND3 CDH23 CNTNAP5 CPAMD8 CREBBP CSMD3 CUX2 DCHS2 DDX3X DNHD1 DOCK5 DTX1 EGFR EZH2 FAT3 FOXO1 GNA13 GNAI2 H1-5 H2AC7 ID3 IGLL5 KMT2D LRRN3 LYST MACF1 MYC NBEAL2 OBSCN PCLO PCNX2 PTEN PTPN23 PTPRD ROBO2 RYR1 RYR2 SMARCA4 TAF1 TCF3 TMEM51 TP53 ZFHX3

Column: AJH-100-10-s001.pdf-100-MYC
Genes (57): ARID1A ATAD3C ATM B2M BCL2 BCL6 BDP1 CCND3 CD70 CD79B CDH23 COL7A1 CSMD3 DDX3X DNHD1 DSEL DST EP300 EP400 EPPK1 FAT1 FAT3 FOXO1 FRAS1 GNA13 GNAI2 H2AC17 H2AC8 H2BC15 H3C6 ID3 IGLL5 IRF4 KIT LRP2 MTOR MYC PCDH10 PIM1 PKHD1L1 PLCE1 PRDM1 ROBO2 RYR1 RYR2 RYR3 SMARCA4 SOCS1 STARD9 SYT15 TBL1XR1 TCF3 TMEM51 TP53 WDFY3 XIRP2 ZNF257

Column: AJH-100-10-s001.pdf-101-ZNF257
Genes (59): ADAM2 ASH1L ATM B2M BCL10 BCL2 BCOR BDP1 BTG2 CARD11 CD70 CIITA CSMD3 DMD DNHD1 DSCAML1 DST DTX1 FCGBP FOXO1 GRM7 H1-4 HMCN1 HSPG2 IGLL5 KCNU1 KLHL6 KMT2D KRAS LRP1B LRRK2 MDN1 MYD88 NBEA NFKBIE NOD1 NOTCH2 NRXN1 PARP4 PCLO PIM1 PKHD1 PTPRD RB1 RELN ROBO1 RYR1 RYR2 RYR3 SPEN STARD9 STAT6 TBL1XR1 TNFAIP3 TP53 TRAF3 USH2A WDFY3 ZNF257

Column: AJH-100-10-s001.pdf-102-FAT1
Genes (49): ABCA12 ABCA3 ABCA7 ARID1B B2M BCL6 BTG2 CARD11 CD79B CDC50A CDH23 CMYA5 CSMD1 CSMD3 DCHS2 DIS3 DOCK6 DPP6 DTX1 DUSP2 EZH2 FAT1 FAT4 FCGBP GNA13 GNAI2 H1-5 H2BC21 HMCN1 ID3 IGLL5 IRF8 KMT2D LRP1B LRRN3 MDN1 NOTCH1 OBSCN PCNX2 PIEZO1 PIM1 POLRMT ROBO1 SOCS1 TBL1XR1 TET2 TNFAIP3 TP53 TYRP1

Column: AJH-100-10-s001.pdf-103-LRP1B
Genes (49): APOB B2M BCOR BCR BIRC6 BRAF BTK CD58 CD79B CDC50A CREBBP DNHD1 DUSP2 DYNC2H1 EP300 FAT3 FOXO1 GNAS H1-3 H2AC6 H2BC9 IGLL5 IRF4 KLHL6 KMT2C MYD88 NALCN NRXN1 PAX5 PCDH10 PIM1 PKHD1L1 PLIN4 PTPRK PXDN ROBO2 RYR2 RYR3 SLIT2 SOCS1 SP140 STAB1 TBL1XR1 TCF4 TMEM51 TRPM6 USH2A ZFHX3 ZNF257

Column: AJH-100-10-s001.pdf-104-CARD11
Genes (49): BCL6 CARD11 CCND3 CD58 CD70 CD79B CMYA5 CREBBP CSMD3 DTNA DTX1 FAT1 FMN2 H1-2 IGLL5 IRF4 LRP2 LRRK2 LRRN3 MAGEC3 MED12 MPDZ MYD88 NALCN NBEAL2 NEB NOTCH2 NRXN3 NSD2 OBSCN PCLO PIM1 PKHD1 PKHD1L1 PLCG1 PRDM1 RYR2 SPEN STAB1 TAF1 TNFRSF14 TP53 TP73 TRRAP USH2A WDFY3 ZNF254 ZNF257 ZNF493

Column: AJH-100-10-s001.pdf-105-BIRC6
Genes (55): AKAP6 ARID1A ATM B2M BTG1 BTG2 BTK CARD11 CBFA2T3 CCND3 CD70 CD79B CHD2 CMYA5 COL11A1 CSMD1 CSMD3 CUBN DTX1 EP300 EPPK1 ETS1 FADD FAS FAT4 FBN1 GIMAP8 H1-4 H2AC11 H2AC16 H2BC11 IGLL5 INPP4B IRF4 KMT2A LRP1B LYN MYD88 NCOR2 NEB NOTCH2 PCDH10 PCLO PIM1 PRDM1 RAPGEF1 RHOA SPEN STAB1 TCF3 TNFAIP3 TP53 TP73 USH2A XIRP2

Column: AJH-100-10-s001.pdf-106-IGFN1
Genes (51): ABCA12 ABCA7 AKAP6 APC ARID1A B2M BTG1 BTG2 CD70 CNTNAP5 DMD DNM2 DSEL DTX1 DUSP2 EGR2 EP300 FADD FAT4 H1-2 H1-5 H2AC8 H2BC5 H3C4 HMCN1 IGLL5 IKZF3 IL4R IRF4 KMT2A LRRN3 MAP4K1 MED12 MYD88 NAV3 NEB PAX5 PCLO PIK3C2B PLCB1 PNPLA7 RFTN1 RYR2 SGK1 SLIT2 SPHKAP TET2 TNFAIP3 TNFRSF14 TP73 ZFHX3

Column: AJH-100-10-s001.pdf-107-PIM3
Genes (47): APOB ARID1A BCL2 BCL6 BTK CD58 CHD7 DSEL DTX1 DUSP2 EEF1A1 EP300 FAT1 GNA13 H1-4 H1-5 H2BC5 HMCN1 IGLL5 IRF8 JMJD1C KMT2D LRRK2 LRRN3 MYC NRAS PAX5 PIM1 PKHD1L1 PLCG2 PTEN PTPRK RFTN1 RYR1 SGK1 SOCS1 SPEN SPHKAP TENT5C TET2 TNFAIP3 TP53 TRRAP VMP1 XIRP2 XPO1 ZNF257

Column: AJH-100-10-s001.pdf-108-SGK1
Genes (52): ABCA12 ACE ASXL1 ATM B2M BCL7A BCR BRAF BTG2 CACNA2D1 CARD11 CDH23 CREBBP CSMD1 DCHS2 DDX3X DMD DST DTX1 DUSP2 EZH2 FADD FAT4 FNDC1 GNA13 GNAI2 H2BC11 H2BC21 IGLL5 IL4R INPP4B IRF8 KLHL6 KMT2D KRAS LRP1 LRP2 LRRIQ1 NRXN1 PCDH10 PIEZO1 POU2AF1 PRDM15 RYR3 SETBP1 SETD1A SGK1 TAF1 UPF1 USH2A XIRP2 ZNF536

Column: AJH-100-10-s001.pdf-109-HIST1H1B
Genes (66): ARID1B ATM B2M BCL6 BCL7A BDP1 CACNA2D1 CD58 CDC25C COL11A1 DCHS2 DMD EGR1 EPHB1 EZH2 FAT3 FAT4 GRID2 H1-4 H2AC16 HMCN1 HUWE1 IGLL5 KLHL6 KMT2A LRP2 LRRIQ1 LRRK2 LYST MAGI1 MKI67 MSH4 MYC NALCN NAV3 NCOR1 NFATC1 NFKBIE NRXN1 NRXN3 NUP153 OBSCN PCLO PCNX2 PIEZO1 PIK3CD PIM1 PKHD1L1 PLCB1 PTEN PTPRD PXDN RYR1 SETBP1 SGK1 SLC25A13 SLIT2 SP140 STARD9 STAT6 SUZ12 TENM2 TNFRSF14 USH2A ZFHX3 ZNF536

Column: AJH-100-10-s001.pdf-110-PLCE1
Genes (51): AKAP6 BCL2 BCL6 BCL7A BCR CARD11 CCND3 CIITA CNTNAP5 CREBBP DCHS2 DDX3X DTX1 EGR1 FAM186A FAS GNAI2 H1-4 H1-5 H2AC16 H2AC17 H2BC12 IGFN1 IGLL5 KCNU1 KMT2D LRRN3 MPDZ NEB NOD1 OBSCN PCDHGC5 PIK3CD PIM1 POT1 RELN RHOA RYR2 RYR3 SGK1 SOCS1 TAF1L TBL1XR1 TET2 TNFRSF14 TP53 U2AF2 UROC1 USH2A ZNF536 ZNF91

Column: AJH-100-10-s001.pdf-111-SGK1
Genes (50): APOB ASXL1 BCL7A BCR BTG2 BTK CARD11 CDH23 CIITA CMYA5 CNTNAP2 CNTNAP5 CUX2 CXCR4 DMD DOCK10 DOCK4 DUSP2 EGFR EPHB1 FAT1 FAT3 FAT4 FOXO1 GNAS H1-2 H1-4 H2AC17 H2AC6 H2BC12 H2BC17 H2BC5 IGLL5 IRF8 KLHL6 LYST MAP4K1 NFKB1 NRXN1 PCDH10 PIM1 RFTN1 ROS1 SGK1 SLIT2 SOCS1 TNFRSF14 TP53 TYRP1 USH2A

Column: AJH-100-10-s001.pdf-112-IGLL5
Genes (36): AKAP6 B2M BCL2 BIRC6 BTG1 BTG2 CARD11 CDC25C CIITA CSMD1 DST DTX1 EGR1 EP300 FCGBP FOXO1 GNA13 H2BC12 H3C11 IGLL5 JMJD1C KRAS LRRN3 PAX5 PCBP2 PCDH10 PIM1 POT1 RFTN1 RYR2 SETD1B SGK1 SLIT2 SOCS1 SPEN TET2

Column: AJH-100-10-s001.pdf-113-PTPRD
Genes (56): ALS2CL ATP6AP1 B2M BCL2 BCL6 BTK CARD11 CCND1 CD70 CDC50A CIITA COL11A1 CREBBP CSMD3 CUBN DAPK1 DDX3X DMD DOCK5 DSCAML1 DTX1 EP300 ETS1 EZH2 FAT4 FOXO1 GNA13 H2AC15 IGLL5 JMJD1C KLHL6 KMT2D KRAS MAGEC1 MTOR MTR MYD88 NFKB1 NOTCH2 OBSCN PIEZO1 PIK3C2G PTEN RB1 RFTN1 SF3B1 SGK1 SMARCA4 SOCS1 TET2 TNFAIP3 TNFRSF14 TP53 UBR5 USH2A VMP1

Column: AJH-100-10-s001.pdf-114-EPPK1
Genes (55): B2M BCL10 BIRC6 BTG1 BTG2 CD70 CDC25C CNTNAP5 COL11A1 CSMD1 DDX3X EP300 ETS1 FAS FAT1 FCGBP FOXO1 H3C7 INPP4B IRF8 KMT2A KMT2D LRP1B LRRK2 LRRN3 MAGEC1 MAGI1 MEF2B MPDZ NBEAL2 NFKBIE NOTCH1 OBSCN PABPC1 PCLO PIEZO1 PIK3C2G PKHD1 PLIN4 PTEN RFTN1 RHOA RYR1 RYR2 SETD1A SOCS1 STAT6 TNFAIP3 TNFRSF14 TP53 UBR5 USH2A YY1 ZFHX3 ZNF257

Column: AJH-100-10-s001.pdf-115-PIM1
Genes (60): ACE APC B2M BCL2 BCL7A BTG1 BTG2 BTK CARD11 CD79A CDC27 CMYA5 CNTNAP5 COL7A1 CPAMD8 CREBBP CSMD3 CXCR4 DFFB DMD DNHD1 EGR1 EGR2 EP300 EPPK1 EZH2 FAT1 FAT3 FOXO1 GIMAP8 GNA13 GNAI2 GRID2 H2AC12 H3C4 IGLL5 IRF8 KMT2A KMT2C NBEA NCOR2 NRXN1 PCLO PCNX2 PTEN RHOA ROS1 RYR1 SGK1 SMARCA4 SOCS1 SYK TET2 TP53 VMP1 WDFY3 XIRP2 YY1 ZNF254 ZNF536

Column: AJH-100-10-s001.pdf-116-HIST1H1B
Genes (57): ARID1A B2M BCL2 BCL6 BCL7A BCR BIRC3 BRAF BTG2 CACNA2D1 CARD11 CD58 CNTNAP5 CREBBP CSMD3 CXCR4 ELP2 EP300 EZH2 FAT1 FAT3 FRAS1 HSPG2 IGLL5 IL4R IRF8 JMJD1C KMT2D LRP1B LRP2 LRRK2 LRRN3 LYST MAP4K1 MPDZ NBEA PABPC1 PAX5 PCLO PKHD1 PLCE1 PLIN4 PTEN PTPRK RCL1 RFTN1 ROBO2 SOCS1 SPTBN5 STAT6 TET2 TNFRSF14 TP53 USH2A XPO1 YY1 ZFHX3

Column: AJH-100-10-s001.pdf-117-CREBBP
Genes (69): AKAP6 ATM ATRX BCL7A CACNA2D1 CAMTA1 CARD11 CD58 CEP72 CHD7 CNTNAP2 COL11A1 COL25A1 COL7A1 CREBBP CSMD1 DCHS2 DDX3X DMD DST DUSP2 EP300 EPHA7 FAS FAT4 FCGBP FMN2 FRAS1 GNA13 GNAS GRID2 KARS1 KMT2D LYST MACF1 MAGEC1 NAV3 NBEA NCOR2 NRXN3 NSD2 OR2M3 PCBP1 PCLO PCNX2 PIK3C2B PKHD1 PKHD1L1 PLCG2 PNPLA7 PTEN PTPRK ROBO1 ROBO2 RYR2 SMARCA4 SOCS1 SOX4 SPEN SPTBN5 STAT6 SYT15 TET2 TNFRSF14 TP53 USH2A XIRP2 ZFHX3 ZNF536

Column: AJH-100-10-s001.pdf-118-SGK1
Genes (19): B2M CD58 DDX3X DOCK5 GNA13 H1-5 IGFN1 IGLL5 NCOR2 PIM1 PKHD1L1 PTEN RYR3 SGK1 SOCS1 TP53 TSC22D1 UBR5 XPO1
